Source: Rummagene, which extracts columns of genes from supplementary tables. Genes are given as human symbols even where the study used another organism, and not in the table's order.

Genes (7): ENO2 FGF2 KLF4 LIF NANOG SOX9 TERT
Column: pone.0192147.s001.docx-0-Gene
Caption: neurogenic differentiation marker (NSE) and one highly expressed SOX family member (SOX9) were designed (**S1 File**)  Primers used for qPCR validation (T1) and results of correlation analysis between qPCR and RNA-Seq methods (T2).(DOCX)  Click here for additional data file

Paper: PMC5794156
